Paper: PMC7688486
Gene lists read by software from the paper's tables and supplementary files (Rummagene). Names were converted to human gene symbols, whatever the organism studied; row order is not kept.

Column: NIHMS1600952-supplement-7.xlsx-UP-gene_name
Caption: Discovery Rate, FDR≤0.05. The list of these up and down-regulated genes is shown in **Supplementary Tables 1**
Genes (717): A1BG ABAT ABCA1 ABCA7 ABCA9 ABCD1 ABCG1 ABHD12B ABHD15 ABHD6 ACE ACSBG2 ADA ADA2 ADAMTS13 ADAMTS14 ADAMTS6 ADAMTSL2 ADGRA2 ADGRB1 ADSS1 AGRN AK8 ALDH3B1 ALDH5A1 ALDOC ALOX5 ALS2 AMACR AMBP AMY2B ANKRD24 ANKRD6 ANKRD65 AOX1 APC2 APCDD1 APLN APOL4 AQP5 ARHGEF12 ARPP21 ARRDC5 ARSA ASB13 ASB16 ASXL1 ATOSA ATOSB ATP2C2 ATP4A ATP6V1C2 ATP8A1 ATXN1 AVPI1 BATF BCL11B BEST3 BEX2 BHLHE40 BIK BLNK BRI3 BTG2 C10orf71 C11orf21 C14orf132 C15orf62 C16orf86 C18orf32 C19orf38 C19orf73 C19orf81 C1orf167 C20orf203 C2orf15 C2orf72 C3orf18 C8orf89 CACFD1 CADM1 CALCOCO1 CAMKV CAPN11 CAPN12 CAPS CAPSL CARD14 CATSPERG CBFA2T3 CC2D2A CCDC13 CCDC148 CCDC159 CCDC184 CCDC188 CCDC24 CCDC87 CCDC89 CCND2 CCR1 CCR9 CCRL2 CD1C CD24 CD4 CD58 CD72 CD96 CDKN2B CDYL2 CEACAM21 CEMIP CEP70 CES3 CFAP263 CFAP70 CHPF CHRNA1 CHURC1 CISH CKM CLBA1 CLEC11A CLEC2A CLIP2 CLSTN3 CNNM2 CNR1 COL18A1 COL24A1 COL27A1 COL6A1 COMP CPLX1 CPQ CREBRF CRIM1 CRYBG3 CSF1R CTIF CTNS CTSF CTSO CTXN1 CXCL16 CXXC4 CXorf65 CYB561D2 CYFIP1 DACT3 DAPL1 DAZL DBNDD2 DCDC1 DDIT4 DISP2 DIXDC1 DLEC1 DLL3 DMXL2 DNAAF11 DNAAF3 DNAAF8 DNAAF9 DNAI1 DNAI7 DNAJB2 DNAJC28 DNAJC5B DNMT3B DNTT DOC2A DOCK4 DOK3 DOK7 DPEP1 DRC3 DUSP19 DUSP26 DYNC2H1 DYRK1B DYRK3 EEF1A2 EFEMP2 EFHC1 EFHC2 EGR4 EHD3 EIF4A3 ELAPOR1 EME2 ENPP2 ENPP5 EPHA2 EPSTI1 ERICH2 ERN1 ESPNL ESR2 FABP3 FAM117A FAM13A FAM186B FAM241A FAM3B FAM78B FAM9B FANK1 FBXL13 FBXL8 FBXO10 FBXO2 FBXO32 FBXO36 FBXO44 FGF22 FILIP1L FJX1 FLACC1 FLCN FLT1 FMN1 FMO5 FNIP2 FOXH1 FRAT1 FRY GAB2 GAB3 GADD45G GALNT7 GAREM1 GDPD5 GGACT GGN GIMAP8 GIPC1 GJC3 GLI4 GLMP GLRB GLRX GM2A GNB3 GNG7 GOLGA7B GPC5 GPC6 GPER1 GPLD1 GPR153 GPR162 GPR18 GPR183 GPR55 GRAMD1B GRAP2 GRID2IP GRK1 GSTA4 GSTM2 GTF2IRD2B GUCY2C HBEGF HES6 HES7 HID1 HOMER3 HPSE2 HR HRC HSBP1L1 HSD17B14 HSF4 IDUA IFTAP IGF1 IGF2R IGFBP7 IGSF6 IL17D IL23R IL7R ING4 INKA1 INSC IQCE IQCH IQUB ITGA10 ITGA6 ITIH3 JAML JMY JOSD2 JSRP1 KALRN KANK1 KANSL1L KCNC3 KCNN2 KCP KCTD11 KDM5B KDM6B KIF12 KIF13A KIF17 KIFC2 KLF15 KLHDC1 KLHDC7B KLHDC9 KLHL24 KLHL30 L1CAM LACC1 LCA5L LDB3 LDLRAD3 LDLRAD4 LENG9 LGALS3BP LIAT1 LILRA4 LLGL2 LMLN LMNTD2 LMTK3 LPAR4 LRFN4 LRIG1 LRRC14B LRRC24 LRRC26 LRRC27 LRRC28 LRRC43 LRRC56 LRRC73 LRRIQ3 LTBP2 LVRN LY96 LYRM9 LYSMD4 LZTS1 MAGIX MAN1A1 MAP1A MAP6D1 MAPKAPK2 MAPRE3 MCTP2 MDH1B METRN METRNL MFAP4 MINDY1 MMP24OS MOK MORN1 MPEG1 MS4A14 MS4A7 MSRB3 MT1F MT1G MT1H MT1X MUC19 MXD4 MYL11 MYL5 MYLK MYLK3 MYO16 NAP1L3 NATD1 NAV1 NCF4 NCOR2 NEB NECAB3 NEURL1B NEURL2 NEUROG3 NHLRC4 NID2 NIN NKX6-3 NMNAT1 NMRK1 NOL3 NOL4 NOS3 NPAS1 NPC2 NPDC1 NPHP1 NR3C2 NRBP2 NRXN2 NTNG2 NUDT14 NUDT18 ODAD4 OPLAH OR13A1 ORAI3 OSBP2 OSCP1 OSR2 OTOA P2RX1 PAFAH2 PARP15 PARP9 PARVG PBXIP1 PCBP4 PCDH9 PCDHB10 PCDHB11 PCDHB12 PCDHB14 PCDHGA1 PCDHGA2 PCSK4 PDCD4 PDE3B PDIA2 PECAM1 PELI2 PEX11G PGBD5 PGPEP1 PHLDA1 PIGM PIK3IP1 PIPOX PLA2G4B PLCB2 PLD4 PLEKHA4 PLEKHG1 PLEKHG4B PLLP PLPP7 PLVAP PLXNA1 PLXNB1 PLXNC1 PNOC PNRC1 PPFIA3 PPM1H PPP2R5B PRDM15 PRICKLE1 PRKAG2 PRL PRNP PROC PROX1 PRR36 PRR5 PSAP PSCA PSTPIP2 PTCRA PTPN14 PTPN22 PTPN3 PTPRD PTPRR PTPRS PTRH1 PURG PXN QPRT QRSL1 QSOX1 RAB20 RAB24 RAB37 RAB39A RAG1 RAG2 RALGDS RAPGEF2 RARRES2 RASA3 RASGRF1 RASSF4 RCOR2 REEP6 RELL2 RENBP REP15 REPIN1 RGMB RGS9BP RHBDF1 RHOBTB3 RHPN1 RILP RIMKLB RIMS3 RNF144A RNF152 RNF212 RNF213 RNF215 ROM1 ROR2 RPS6KL1 RRAGD RSPH3 RSPH9 RTL5 RTN2 S100A1 SACK1H SAMD12 SAMD15 SAMD4A SATB2 SBK3 SCARF1 SCIN SCRN2 SEC31B SELENOW SEMA3B SEMA4G SEMA6C SERHL2 SERINC5 SERPINB10 SERPINB2 SFRP5 SH3PXD2B SHANK3 SHROOM2 SHROOM3 SIAE SIGLEC6 SIGLEC9 SIM1 SIRT4 SIX5 SLA2 SLC14A1 SLC16A11 SLC16A3 SLC25A27 SLC26A11 SLC27A1 SLC38A7 SLC3A1 SLC43A2 SLC4A9 SLC66A1 SLC67A1 SLC6A8 SLFN5 SLFNL1 SMAD3 SMARCD3 SMIM1 SMIM10L2B SMIM14 SNX20 SNX22 SNX9 SOCS2 SORBS3 SOX2 SPAG8 SPANXB1 SPANXN1 SPATA17 SPATA25 SPATA6 SPATA7 SPIN2A SPN SRL SRPK3 ST3GAL5 STAT2 STK36 STMN3 SUGCT SYNJ2BP SYS1 SYT5 SYTL2 TAMALIN TARS3 TASL TBC1D16 TBC1D2 TBKBP1 TEC TFDP2 TFF3 THBS3 THBS4 THTPA TINAGL1 TLCD5 TLL2 TLN2 TLR4 TLR7 TMEM129 TMEM132A TMEM132B TMEM140 TMEM150A TMEM198 TMEM210 TMEM234 TMEM255B TMEM273 TMEM278 TMEM86A TMEM88 TMOD2 TNFAIP3 TNFRSF13C TNS1 TP53INP1 TP53TG5 TPGS1 TPPP TPTE2 TRAPPC6A TRIM22 TRIM72 TRPM2 TRPM4 TRPM5 TRPM8 TSGA10 TSGA10IP TSNARE1 TSNAXIP1 TSPAN10 TSPAN32 TSPO TTC16 TTC23L TTC34 TTLL1 TTLL6 TTN TXK TYROBP UAP1L1 UBASH3B UBTD1 UMODL1 UNC13D UROC1 USP18 VASN VAT1 VIPR2 VMAC VPS37D VSIG10L VWA1 VWC2 WDR31 WDR49 WFIKKN1 WNT6 XPNPEP2 YPEL1 YPEL2 YPEL3 YPEL4 YPEL5 ZBTB37 ZBTB46 ZBTB7B ZDHHC1 ZDHHC24 ZFP3 ZFP36L2 ZFP92 ZFYVE28 ZMAT1 ZMAT3 ZMYND12 ZNF106 ZNF358 ZNF396 ZNF425 ZNF449 ZNF467 ZNF488 ZNF517 ZNF554 ZNF555 ZNF556 ZNF579 ZNF580 ZNF608 ZNF629 ZNF771 ZNF775 ZSCAN31

Column: NIHMS1600952-supplement-8.xlsx-DOWN-gene_name
Caption: collect enough live cells to proceed with downstream studies (Figure 1C). We found approximately **2**
Genes (830): ABLIM2 ACAT2 ACBD7 ACOT7 ACY3 ADAM19 ADCY3 ADM ADORA1 AFAP1 AFMID AGMAT AHNAK AIM2 AK4 AK5 AKAP5 ALDH1L2 ALOX5AP ALYREF AMIGO2 AMN AMZ1 ANK3 ANLN ANP32B ANP32E ANXA6 AOC3 APBB2 APOBEC3F APOE ARFGEF3 ARHGAP11A ARHGAP11B ARHGAP19 ARHGAP6 ARL6IP6 ASAP2 ASB10 ASF1B ASIC3 ASPM ATAD2 ATAD5 ATF3 ATP1A1 AUNIP AURKA AURKB B3GNT5 B4GALNT3 B4GALT2 BAIAP2L1 BDKRB2 BIRC5 BLM BLVRA BMP7 BRCA1 BRCA2 BRIP1 BTLA BTNL9 BUB1 BUB1B C12orf75 C18orf54 C1R C1S C1orf116 C1orf21 C21orf58 C5orf34 C9orf153 C9orf40 CABLES2 CACYBP CALHM6 CALML4 CARHSP1 CARMIL1 CAV1 CAV2 CBR3 CCDC150 CCDC152 CCDC167 CCDC195 CCDC34 CCL3 CCL4 CCNA2 CCNB1 CCNB2 CCNE1 CCNE2 CCNF CCNI2 CD14 CD200 CD22 CD247 CD52 CDC20 CDC25A CDC25C CDC42BPB CDC45 CDC6 CDC7 CDCA2 CDCA3 CDCA4 CDCA5 CDCA7L CDCA8 CDK1 CDK2 CDKN1A CDT1 CELSR1 CENPA CENPE CENPF CENPH CENPI CENPK CENPL CENPM CENPN CENPO CENPP CENPQ CENPU CENPV CENPW CEP55 CEP72 CFAP45 CHAC1 CHAC2 CHAF1A CHAF1B CHEK1 CHEK2 CHPT1 CHRNA6 CIDEB CILP2 CIT CITED1 CKAP2 CKAP2L CKLF CKS1B CKS2 CLCF1 CLCN4 CLIC4 CLSPN CMTM8 CNTLN COBLL1 COL1A1 COL7A1 COQ3 CORO2B CORO6 CPAP CPNE2 CPNE5 CRABP2 CSE1L CSPG4 CTNNAL1 CTSV CXXC5 CYBRD1 DAB2IP DARS2 DBF4 DCLRE1B DDAH1 DDB2 DDIAS DDX11 DDX39A DEK DEPDC1 DEPDC1B DHCR24 DHFR DIAPH3 DIPK1B DLG3 DLGAP5 DMC1 DMRT2 DMTN DNA2 DNAH10 DNAJC9 DNMT1 DONSON DPF1 DRAM1 DRC8 DRP2 DSCC1 DSN1 DTL DTX3 DTYMK DYNLT2B E2F1 E2F2 E2F3 E2F7 E2F8 EBP ECT2 EGR2 EGR3 EHHADH ELOVL2 EME1 EMG1 ENDOU ENPP1 ENPP3 EPB41L2 ERCC6L ERFE ESAM ESCO2 ESPL1 ETV4 EXO1 EXO5 EXOSC8 EZH2 F13A1 FAAP24 FABP5 FADS1 FADS2 FAM111A FAM111B FAM114A1 FAM161A FAM81A FANCA FANCB FANCG FANCI FAS FBXO43 FBXO5 FCGBP FCGR2B FCGR2C FCRL1 FCRL2 FCRL3 FEN1 FFAR1 FGD4 FGFR3 FGR FHL1 FIGNL1 FIRRM FKBP5 FLT3 FN3K FOXM1 FRMPD3 FSCN3 FUS FUT7 FZD1 GALNT6 GAR1 GAS6 GCNT2 GDA GEN1 GGCT GGH GINS1 GINS2 GINS3 GINS4 GJC1 GLRA3 GMNN GNB4 GNG4 GPM6A GPN3 GPR161 GPR19 GPR35 GPR83 GPRASP3 GPRIN1 GTSE1 H1-2 H1-3 H1-4 H1-5 H2AC11 H2AC12 H2AC13 H2AC14 H2AC15 H2AC16 H2AC19 H2AC20 H2AC21 H2AC4 H2AC6 H2AC8 H2AJ H2AX H2AZ1 H2BC11 H2BC12 H2BC13 H2BC14 H2BC15 H2BC17 H2BC18 H2BC21 H2BC26 H2BC5 H2BC9 H3C1 H3C10 H3C11 H3C12 H3C13 H3C15 H3C2 H3C7 H3C8 H4C1 H4C11 H4C13 H4C16 H4C2 H4C3 H4C4 H4C5 H4C6 H4C8 H4C9 HASPIN HAT1 HAUS4 HAUS8 HCN4 HEG1 HELLS HERC5 HES1 HFE HJURP HMGA1 HMGB1 HMGB2 HMGB3 HMGN2 HMGN5 HMMR HMX2 HNRNPA2B1 HNRNPA3 HNRNPR HOXA7 HOXB7 HPDL HPGD HPRT1 HPSE HROB HS3ST1 HSPA1A HSPA1B HSPA2 HSPA6 HSPE1 ICOSLG IGFBP4 IL13RA1 IL15RA IL21R IL22RA1 IL4R INCENP ING2 INHBE INPP1 IQGAP3 ITGA3 ITGAL ITGB2 ITGB3BP ITGB5 ITPR3 ITPRIPL1 JADE2 JAKMIP3 KANK2 KCND1 KCNN4 KCNQ5 KHDC1 KIF11 KIF14 KIF15 KIF18A KIF18B KIF20A KIF20B KIF22 KIF23 KIF2C KIF4A KIF4B KIFC1 KIRREL1 KLF10 KLF2 KLHL14 KMO KNL1 KNSTRN KNTC1 KPNA2 KRTCAP3 LACTB2 LAMC2 LARGE2 LBH LCAT LIG1 LIN9 LMNB1 LMNB2 LNP1 LRR1 LSP1 LTB MAD2L1 MAFA MAGOHB MAPK13 MASTL MCIDAS MCM10 MCM2 MCM3 MCM4 MCM5 MCM6 MCM7 MCM8 MDFIC MEGF11 MELK MELTF MESP1 MEST MET METTL4 MGAT3 MID1 MIS18A MKI67 MMS22L MND1 MNS1 MOV10 MPP7 MRO MRPS6 MSH2 MSMP MT2A MTBP MTFR2 MTHFD1 MTHFD1L MXD3 MYBL1 MYBL2 MYBPC2 MYH15 MYLK2 MYOM3 MZT1 N4BP3 NAP1L5 NAPSA NASP NCAPD2 NCAPD3 NCAPG NCAPG2 NCAPH NCAPH2 NCR3 NDC1 NDC80 NEDD9 NEIL3 NEK2 NELL2 NEMP1 NET1 NEXN NFIB NHSL1 NINJ1 NIPAL1 NLRP14 NPR3 NRGN NRM NSD2 NSUN7 NTS NUCKS1 NUCLEOLIN NUDT1 NUDT15 NUF2 NUGGC NUP62CL NUSAP1 NXPH4 NYNRIN OIP5 ORC1 ORC6 OSBPL10 OXTR P2RX5 PAICS PARM1 PARPBP PBK PCLAF PCNA PCYT1B PDE4B PDGFRB PDK2 PDSS1 PEG10 PERP PGM5 PHF19 PHGDH PI4K2B PICK1 PIEZO1 PIF1 PIGR PIM1 PKMYT1 PLAAT3 PLCG1 PLCH2 PLEKHA2 PLK1 PLK4 PLS1 PM20D2 PMAIP1 PMFBP1 POC1A POGLUT3 POLA1 POLA2 POLD1 POLD3 POLE POLE2 POLH POLQ POLR3K PPIF PRC1 PRPS2 PRRG4 PSAT1 PSIP1 PSMC3IP PSRC1 PTCH2 PTPN7 PTTG1 PXMP2 RAB13 RAB27A RAB42 RACGAP1 RAD18 RAD21 RAD51 RAD51AP1 RAD51C RAD54B RAD54L RAMP1 RANBP1 RASGEF1B RBBP7 RBM47 RCBTB2 RCC1 RDM1 RECQL4 REXO5 RFC3 RFC4 RFC5 RFLNB RGS7 RGS9 RHEX RHOU RHOV RMI1 RMI2 RNASEH2A ROBO2 RP1L1 RPA3 RPGRIP1 RPL39L RPP25 RRM1 RRM2 RTKN2 RTN1 RUMY1 RUMY2 RUMY3 RUMY4 RUNX3 RXRA S100A10 SACK1D SACK1G SAE1 SANBR SAPCD2 SASS6 SCG5 SCN4A SDCBP2 SEL1L3 SEMA4C SEMA5B SERPINH1 SETBP1 SGO1 SGO2 SH2B2 SH2D4A SH3TC1 SHCBP1 SHISA3 SHISA4 SKA1 SKA2 SKA3 SLAMF1 SLBP SLC12A7 SLC16A9 SLC1A4 SLC1A5 SLC29A1 SLC35D2 SLC38A5 SLC43A3 SLC45A3 SLC5A3 SLC6A19 SLC6A9 SLC7A11 SLC8A1 SLC9A5 SLCO4A1 SLCO4C1 SLF1 SMAD6 SMARCA1 SMC1A SMC2 SMC4 SMCO2 SMIM45 SMS SNRPA SNRPB SNRPD1 SNRPF SNRPG SP140 SPAG5 SPATA13 SPATS2L SPC24 SPC25 SPDL1 SPNS3 SPOCK2 SPRY4 SRGN SSPN ST14 STEAP1B STIL STRIP2 STX11 STYK1 SUSD3 SUV39H1 SUV39H2 SUZ12 SV2A SYCE2 TACC3 TAGLN2 TBC1D10C TCEAL9 TCF19 TEDC1 TEDC2 TENT5C TERT TFDP1 TICRR TIMELESS TIMM10 TIPIN TK1 TLCD3B TLE2 TMCC3 TMCO4 TMEM106C TMEM121 TMEM204 TMEM220 TMEM31 TMEM52B TMEM74 TMEM97 TMIE TMPO TMT1B TNF TNFRSF1B TONSL TOP2A TP63 TPX2 TRAF5 TRAIP TRIM14 TRIM47 TRIM61 TRIP13 TROAP TSPAN13 TSPAN7 TTC28 TTF2 TTK TUBA1B TUBA4A TUBB2A TUBB2B TULP2 TYMS UBE2C UBE2S UBE2T UHRF1 ULK2 UNG USP1 VIPR1 WDFY4 WDHD1 WDR62 WDR76 WEE1 WNK2 WNT3 XBP1 XRCC2 XRCC3 YWHAH ZC3HAV1L ZFP36L1 ZGRF1 ZIC5 ZNF365 ZNF367 ZNF486 ZNF519 ZNF544 ZNF695 ZNF714 ZNF718 ZNF724 ZNF726 ZNF730 ZNF860 ZNF93 ZWILCH ZWINT
